Paper: PMC6185985 (part 1 of 7)
Source: Rummagene, which extracts columns of genes from supplementary tables. Genes are given as human symbols even where the study used another organism, and not in the table's order.

Column: 41467_2018_6498_MOESM10_ESM.xlsx-ALL_DMP-Unnamed_14
Caption: DNA methylation differences between the A-D-M mutant and A-D-M WT PanNETs were found at 3**7**  Supplementary Data 7
Genes (253): FOXO3, MYO10, CPEB3, PLAU, USP28, CD40, MLLT10, TACR3, LEPROTL1, EIF2B5, BAG3, EPS8L3, VSIG8, C12orf76, QTGAL, NOP53, NSMCE2, NOX4, HAO1, GLS2, PPP2R1B, ZNF397, CHST8, ADGRF1, ARID1B, RASA3, C6orf47, RASGRF2, OAS2, KIRREL3, NECTIN3, LHFPL6, EFNA5, DLG2, DRC3, AFF1, PABPN1, ZNF3, ETV1, HNRNPA0, DIAPH3, ADD3, ZNF620, RELL1, OGFOD3, SRRM4, GNG7, EEIG1, AEN, PRELID3B, NALCN, STRN3, MYT1L, KRTAP12-2, CHLSN, PPHLN1, C9orf78, MAPK8IP3, MRPL23, CFAP96, ZNF875, ACACA, OR6C70, SPRY2, TBCD, GTF2IRD1, ECSIT, ATP6V0D1, ATF7IP, GJA3, SGK2, ADGRA2, CENPE, MIS12, FCHSD2, BCAT2, RAB3C, PPM1H, LDB1, WLS, CACNB2, SELENOW, HDAC9, CDK5RAP1, ATP6V1D, USH1C, TLDC2, APOM, TRAK2, CPEB2, SIM1, HSPA2, SHANK1, NPC1L1, GAL3ST1, MMP26, GRAMD1B, TICAM1, SEMA5A, TRIM26, CD82, ABCB1, HEY2, SHQ1, CLEC16A, PAICS, COL26A1, KLHL8, MASP2, CCL15, EMP1, HOXC11, TGFBR3, NPTN, CDHR5, RAB22A, TRIO, PITX1, BANF2, TMCC3, SOX1, METTL24, HLA-DPB1, NOL4, SLAIN2, HIVEP2, ANAPC7, SLITRK6, ANKRD11, PRODH2, DDX39A, MDGA2, CHD7, TRAPPC5, RTN1, ABCC9, EHMT1, TPM3, RASSF5, PTPRN2, LPAR6, CALR3, GRK1, ZBTB4, TXNDC15, SORL1, ITGB1, IL25, MVK, IFIT1, DMTF1, LGALS2, GNAZ, ZC3H13, MED18, BAIAP2L2, SF3A2, PAFAH1B1, MRPL4, ZFP41, HEG1, LMO3, GPX4, CASZ1, KLHL29, FBXW7, TIGD5, UROS, GNPNAT1, SLC26A8, RUFY1, SEPHS1, LRP1, ZAP70, CSGALNACT1, LIG4, SLC22A23, RECQL5, SYNCRIP, ZNF112, JARID2, MGRN1, ANKS1B, BAG6, GAD2, ARID5B, CTBP2, ITPR3, STARD13, NADK, SERPINA1, MAP2K4, CASKIN2, MBNL2, PRDM1, TMEM230, TBC1D9, ERC1, MEGF6, SCFD2, VEZT, NOXA1, STAB2, SOCS2, TDRD10, PLXNA4, YTHDC1, VTA1, ATXN7, NIN, CFAP70, MUC13, BLK, CHID1, MCF2L, NDST2, PLCH2, CCDC102A, LGALS4, PDZK1, LIMCH1, NR3C1, ME1, SPTLC3, APOH, ATN1, AHRR, BLCAP, HARS2, KCTD1, SCAP, APOC3, MTRF1, ZFYVE19, NTNG2, SORCS2, PCDHA6, EPB41L4A, IGSF9B, MED13L, SLC25A47, PDX1, GRTP1, APOBEC2, LPAR1, GLS, ZMAT4, PRKAR1B, LOXHD1, LLGL2, TBC1D1, ARHGAP21, F2

Column: 41467_2018_6498_MOESM10_ESM.xlsx-DMP_from_TSS_and_1st_exon-Unnamed_0; 41467_2018_6498_MOESM10_ESM.xlsx-DMP_from_TSS_and_1st_exon-Unnamed_16
Caption: DNA methylation differences between the A-D-M mutant and A-D-M WT PanNETs were found at 3**7**  Supplementary Data 7
Genes (59): RELL1, CSGALNACT1, ACACA, C9orf78, LGALS2, ZAP70, ZNF875, COL26A1, HSPA2, PAFAH1B1, TLDC2, NPC1L1, IL25, BLK, MRPL4, CDK5RAP1, CCL15, APOC3, MMP26, ETV1, CCDC102A, STAB2, GAL3ST1, ZFYVE19, ECSIT, KRTAP12-2, ADGRF1, APOH, GNPNAT1, CHID1, TACR3, TXNDC15, HAO1, GLS2, DDX39A, HNRNPA0, GJA3, F2, CDHR5, ANKS1B, DLG2, CACNB2, HARS2, ZNF397, SHANK1, PDX1, GPX4, OR6C70, TIGD5, VTA1, PDZK1, BAIAP2L2, SCAP, SOX1, USP28, RUFY1, LGALS4, ZNF620, CFAP70

Column: 41467_2018_6498_MOESM10_ESM.xlsx-Sheet3-Unnamed_14
Caption: DNA methylation differences between the A-D-M mutant and A-D-M WT PanNETs were found at 3**7**  Supplementary Data 7
Genes (13): DLG2, HAO1, APOH, PDZK1, NPC1L1, TLDC2, F2, TACR3, MMP26, CCL15, GJA3, COL26A1, BAIAP2L2

Column: 41467_2018_6498_MOESM9_ESM.xlsx-DEgenes-Supplement_file_3_Differentially_expressed_genes_between_A-D-M_mutant_and_A-D-M_WT_panNETs_using_DeSeq2; 41467_2018_6498_MOESM9_ESM.xlsx-Preranked_Genes-Preranked_Genes_for_GSEA_analysis
Caption: in A-D-M mutant PanNETs than A-D-M WT PanNETs (corrected p-value < 0.004, Benjamini–Hochberg) (Fig. **6**)  Supplementary Data 6
Genes (1267): MAGEA12, TEDDM1, TSPAN33, STEAP1, HOXB13, SRGAP3, PRSS50, DDN, MC4R, MELTF, BAIAP2L2, TRH, CFAP47, MEIS1, ANKRD34C, ZMAT4, PPFIA2, AGMAT, PRELID3A, OMG, MTCL1, NDST3, GFAP, MBOAT4, DHRS7C, ACSM2B, F9, TMEM132B, CALML6, CADM1, FAM177B, SLC25A47, DCHS2, OR10H2, NELL2, ADGRD2, CHRNA3, ALDOB, SPMIP8, SEC14L6, IL17C, TFCP2L1, SLC5A11, G6PC1, NUPR1, SULT1A2, CELA2A, PI16, KRT19, GALNTL6, PLEKHG6, FXYD5, PTCHD1, PPIAL4D, SLC25A48, TLDC2, SLC5A2, KIF12, NEUROD2, OR13A1, MUC6, LDAF1, NTN5, APOA1, LRP1B, GCSAM, ERP27, RAX2, PDZK1, HBA2, ASGR1, RXRG, AMY2A, CHP2, XIRP1, NEFM, FGL1, CTCFL, NDRG1, AGXT2, CDH24, HBA1, TRIM74, UGT2B10, TAS2R1, MOV10L1, PRPH, MOBP, RHAG, CD5L, ZNF474, CRABP2, MYCBPAP, ADGRE1, CHRNB4, PKP2, PLD5, PDYN, P2RX5, AGRP, PLAAT1, GRIA1, GDF1, RHBDL3, ZNF556, KRTAP10-10, PRSS3, IL13RA2, BHLHE22, DLG2, TUBB3, LRTM2, SHISA9, PCDH15, CALCR, NPBWR1, SERINC2, DKK1, TM4SF4, ESYT3, CLIC3, GABRR2, PTPRQ, PIGR, SVOPL, PDZD7, SLC2A4, ACSM3, RNASE4, FOLH1, ANKRD33, CXCL13, PPAN-P2RY11, CAMK4, MOB1B, NR5A1, IGF2, HAPLN1, ABCC4, PNCK, PLPPR3, C4BPA, COL17A1, H3C14, LRTM3, SOX21, STEAP4, ANGPTL3, ROBO1, SERPINA10, RADIL, RASEF, KLHL41, LRRC43, EPHA8, H3C15, GFRA1, BAG3, VSX2, GPC1, COL9A1, BPIFA2, MYBPHL, ASXL3, HMGCS2, ANGPT2, TMEM35A, CFAP45, SCD5, KCNJ5, AFP, CTAG2, C7orf57, H3C10, ELMOD1, GPC6, BTC, RASD2, CDH22, FRMPD4, AQP7, SERPINA1, GPX3, FAM81B, NIPAL4, TTLL9, SRRM4, MDGA1, RENBP, PLA1A, C20orf202, FRMPD2, OR1F1, KRABD1, KIF19, CPB2, SRPK3, PCED1B, POLE4, KLB, NR1H4, UNC5C, KCNQ4, RASSF5, NPC2, SYNDIG1L, PRRT2, CORO6, PPP1R1B, CLMP, INHBE, FGFR4, CPN1, RASA3, GSDMC, OVGP1, ALB, GHRHR, IL7R, TMEM190, GABRR1, PERM1, SPOCK1, CT55, ECHDC3, GPR137B, TAGLN3, ASTL, RERGL, GRIA4, DIO1, PDE4C, TMED7-TICAM2, C20orf204, SCARB1, CLPS, WIF1, LAT2, AHSP, CACNA1I, FLRT1, GRP, C16orf86, TACR3, SCN1A, PTN, RGS11, CDH16, RBFOX3, ATF5, FPR2, KCNA4, GPR179, CIMIP5, ADGB, CCDC185, BSCL2, RNASE10, TET1, HAPLN4, PAQR6, IGFBPL1, MAMLD1, BPIFA1, ATF7IP2, CHODL, STPG3, AURKA, BAAT, ADH6, ADRA2A, CYP26B1, VCX, MYOM3, CSF3, TRIB3, LIPG, CPXCR1, APLN, PCDHA13, CDHR2, RALYL, SPINK1, CHST1, ADRB1, OR51B5, GHRL, H2BC9, CRLF1, SNTB1, CYS1, PAQR4, ANGPT4, DPT, COL7A1, SYCN, TMEM176B, SYNC, SCARA5, GRAMD2A, MROH6, C20orf203, FGD3, SV2C, FRMPD1, F13B, KCNA5, CIMAP3, SLITRK1, MT1G, SYT6, FAM178B, KCNH1, LMO3, DDO, SERPIND1, PANX2, IL33R, EXD3, FNDC9, ASCL2, SLC7A11, RHCE, DPYSL5, CRB1, MUC13, NOS1, HEPACAM2, SORCS2, MT2A, FNDC11, AKR1C3, FAM47E-STBD1, IL21R, UST, OCA2, GPM6A, CPA1, KLHDC8A, NOX4, UGT2B11, GBA3, IGSF9B, KCNA1, DEPP1, COL6A5, TFAP2E, MT1A, PNLIP, PEBP4, SOD3, LHX5, OLFM4, MMP13, FFAR2, FOLR1, JAKMIP3, GLYATL3, KCNG3, NRAP, TFF3, LMX1A, A1CF, OR7D2, AGXT, DEFA1B, EFHC2, PAEP, WDR49, ACP7, SCN2A, CDNF, STAC, SLC5A1, YJEFN3, MYO18B, HSPB7, GLDC, CDH7, S100P, CMTM2, TLX1, DEF6, GPR6, CELA2B, DNM3, APBA2, KCNA7, GREB1, CD72, GUCA1A, ABHD14A-ACY1, GRIN2A, KLK7, IGFL4, MAP3K8, AARD, SLC38A4, KRTAP3-2, PMCH, NAPRT, H2AC14, SLC38A8, SLC22A9, SLC29A2, C8A, ANXA10, IRX1, KRTAP5-4, TRIM29, GUCA2A, HTR1B, SULT1E1, HYAL4, TEKT1, HAO1, SLC17A2, IGFBP3, CD1C, POU4F2, COXFA4L3, CIMIP1, STAC2, CASQ1, ST3GAL6, CA1, ACOT12, ARC, NPPA, APOBEC2, CTAGE1, KCNN2, CHRNA4, ABCA13, ADAMTS17, REG3G, ASIC4, PRKG2, MYO10, FKBP11, SSTR2, DRD5, MYOT, TERT, SERPINA7, KCNE2, UMOD, SLC45A2, CLEC9A, DRC7, WFIKKN1, GALNT8, GDPD2, VTN, ZFP57, REG1B, KLK1, KCNK12, CMTM5, REG4, STEAP3, KRT5, KCNK17, NID1, ADRA1B, CNR1, MAT1A, CFAP52, TUBB2B, MYRIP, SKA1, MACROD1, GATA4, NPHS2, LEP, CPA2, PROP1, PLEKHG7, TUBB4A, CYSLTR2, BCO1, ITIH6, CFAP74, SSUH2, ADGRD1, HIF3A, H2BC14, DLX4, REG1A, FGFR3, ADCYAP1, USH1G, KRTAP5-9, CD82, DRC2, RAG1, AZU1, DCAF4L2, PPP1R1C, SLC3A1, INPP5F, ABHD15, F10, LAMP5, WBP2NL, GRIK2, OPRD1, CFAP141, OSR1, POSTN, KRT33A, ABCG2, GHSR, DBNDD1, TUBB1, CLDN6, PLEKHN1, MMP10, SNCAIP, CECR2, TM4SF5, DSG4, GPR61, CPLX1, TCF21, MAGEA6, GALNT17, HABP2, NFE2, CREG2, GPR142, S100B, OMP, RHOV, RAB6D, NEK5, OVOL1, LRRTM3, SMIM24, HES2, DRD4, CYP2C19, MAB21L1, GFRA3, LAMB3, TRPM8, GC, IGDCC4, ECE2, SCT, CFAP107, EPS8L3, GAST, LRRC4C, IL17RE, COL26A1, KCTD12, LCN15, LCN10, MMP17, BCL2, SPMIP5, DNAI2, FAM43B, TMIGD1, SLC17A6, SLC6A8, RASSF10, ZNF454, LDHB, ZBBX, KRTAP5-5, VAT1L, WSCD2, CERS1, UGT2B15, STMN2, SULT1A1, ROPN1L, C4BPB, YPEL4, CALB1, CABP4, NGF, LINGO1, TNFSF11, MT1F, KCNIP3, CALHM3, CATSPERQ, ATP2A1, CFAP90, KCND2, ANKS4B, ROPN1B, UPK1A, PHGR1, LRTM1, CEL, TMEM236, JSRP1, PGPEP1L, NGEF, EPN3, CARD11, TEX11, HILPDA, CYP3A4, VIPR2, FSTL5, ULBP1, PNLIPRP2, GRIA2, SERPINE2, HTR5A, CD5, CACNA1F, NKX6-3, CYP4F12, RBM46, CLMB, CA2, PRIMA1, TEKT5, ANK1, TMEM132C, DNAAF6, TSHZ3, ZNF385C, MSLN, ERN2, IBSP, WNT7A, RDH12, TAFA2, CYP4F3, NETO1, CYP3A43, SLC35D3, GPER1, DGKB, DOC2A, INS-IGF2, RNF186, SLC51B, MYT1L, CCL26, SEC14L3, BRINP3, SMCO3, VRTN, PTPRT, VXN, ECRG4, HGD, AMBN, COL4A3, GLYATL1, PCDH11X, ARMH1, CATSPERE, PLEKHG3, SFN, BDNF, ABTB3, ACTA1, PIANP, PHEX, ATP10B, RIMS1, GDF15, PRODH, NEGR1, CPB1, KRT73, PDZK1IP1, PTX3, KLRG2, MAB21L4, SUCNR1, KCNJ10, CP, ABCC6, MUC16, UGT1A4, APOF, ERC2, OR10H5, RUSC1, RNASE7, CTRB1, ARG1, LRRC31, RTN4RL2, UNC5A, UGT2B7, BASP1, APOH, WDR38, MB, SHOX2, THEM5, UPK1B, GJB7, UGT1A1, BHMT, CTSE, KCNA2, LOXL3, OBSCN, EFCAB10, ENTPD3, MT1E, ABCB1, NTF4, IGFALS, CEACAM1, EFS, APOBEC4, HCAR1, POTEG, EGLN3, ACMSD, PRDM7, OLFML3, SLC6A13, SLC1A2, REC8, ZNF239, TSPEAR, ABO, COL11A2, KL, NMU, HRH3, FGA, SPEF1, RTP3, BAGE5, CSN1S1, CYP4F2, PATE2, CYP2B6, FAM167A, COL20A1, SPHKAP, MUCL3, IMPA2, SACK1C, ARHGEF4, NTNG2, F5, TRIM50, CD1E, FAM131B, ASS1, MAFA, SLC16A9, ANKUB1, FBXO47, ACRV1, SAMD13, DDX4, CHRNA5, ALX1, SCN11A, UGT1A3, ALDH1A1, BLNK, ABCC2, FGF10, RFPL1, TCEA3, PIK3C2G, VGLL3, CFAP144, UGT2B4, IRX2, SOAT2, PCDHGA11, KCNG1, OPCML, SLCO4C1, DCT, CYP2C9, LRAT, ENPP2, CCK, C2orf80, MEI1, ERVMER34-1, PHLDA2, GPR55, BNIP5, PKLR, AOX1, KRTAP1-1, SLC4A3, PROKR1, SBK2, AGAP2, CATSPERG, SLCO1B3, FXYD7, TLX2, CREB3L3, OPRM1, CD109, C6orf58, ABRA, ANXA13, SLC26A8, TCP11, NBL1, MAGEA3, PLPPR1, SCTR, SPSB4, GNAL, KNDC1, FCGR3B, NTRK3, SLC22A31, MME, KCNQ5, S100A14, TNFAIP8, P2RY4, KCNH6, ARMC3, RBMXL2, KRTAP1-3, GPR153, HKDC1, SYCP2, SERPINA6, RIPOR2, CPA4, DLX6, MASP1, DHCR24, PCDH7, FRG2, CFAP57, MMP1, SLC38A3, LSAMP, CCDC198, WDR87, FOLR3, AGT, FGB, HAPLN2, TLR9, TUBB8, CCDC116, PITPNM3, TTC29, FOXH1, CNTN5, STAT4, TRIM67, DPEP3, CCBE1, TH, RHOD, PCSK1, MIA2, CACNA1E, DGKK, CNTN2, SLC4A1, UGT1A6, WNT7B, SP7, H4C5, PITX3, VWC2, CELA3A, LY6G6C, CXCL17, LYZ, UGT2B17, FER1L5, MGMT, CDKL1, AMT, BNC1, GCNT3, SLC2A14, LUZP2, TMPRSS2, GPHA2, LILRB5, LEFTY1, SPATS1, CATSPERT, PON3, IGFBP1, IGLL1, G6PC2, TSPO2, IL6, CPNE6, PSD2, CFAP157, ADH1A, PNPLA5, MEP1B, KCNH8, EPHB3, VIPR1, RSPO4, PENK, TIMD4, HDAC9, EDN3, SAMD11, BPIFB4, PACSIN3, LRRC23, HCN1, TAT, LGR5, MT1M, KIRREL3, GLP1R, TTR, CTRB2, COL6A6, LAT, SAXO1, MYH6, PITX1, PROC, TUBA4B, CLEC2L, NPY, TRIM73, NRSN1, CHST8, LRRIQ1, TLN2, ADH4, CDHR1, CIROZ, CFAP61, OLFM1, C6, ERLN, ARR3, CDC20B, GPR22, CD79A, CATSPERB, PPIAL4F, ISLR2, IL36G, MAGEE2, F7, SLCO1B1, IGFN1, VNN1, AFM, NRGN, CSMD3, CALHM1, FNDC5, DLK1, KCNN1, SPMIP6, NT5E, CELA3B, SERPINA11, NPC1L1, TMEM31, AMBP, ARPP21, CDO1, PRR15, JPH4, ELOVL2, DSC3, CNGB1, DRP2, AADAC, DAPL1, SERPINF2, PRDM9, GYPA, SYNPR, PROM2, CAPSL, CTRC, IFI44, PPM1J, VCX3A, QPCT, KCNJ16, FAM153A, GRM2, FABP4, GNG3, TDRD5, ZFR2, ISX, RNF207, DPP4, GHRH, C8B, F2, SHF, CYP8B1, CFAP73, FBXO2, AWAT2, FXYD3, ACP3, NUGGC, CYP3A5, MORN5, CLVS1, HMX2, SFTPA2, ERBB4, C5, PRODH2, CCL19, EFNA5, EPPK1, ITIH2, NHERF4, CYP4F11, IL10, EDN2, PNLIPRP1, CCIN, HEMGN, DRC1, LCN1, RBPJL, RAB3IL1, CDH12, DISP3, IGSF9, HNF4A, SH3RF2, APOB, MUC7, POTEM, MROH7, LRRC39, BCAN, RBBP8NL, IFI44L, C1QL2, ATP2B2, FEZF2, SHISAL1, SULT4A1, VWA3A, UBD, TNFRSF25, RASSF6, BMP5, RBM38, NECTIN4, MAP3K19, FXYD2, IRX4, CRYBA2, SAMD3, PGC, ROR2, NKD2, PEMT, FHAD1, CKMT2, C1QL4, TMEM45B, CNTFR, ZNF385D, SEMA3E, BARHL1, ELANE, PLG, MC3R, CFAP299, DNAH11, CD300E, CADM2, SPTA1, ADAMTS19, PXDNL, MAGEA1, OR56B4, ARSF, CNMD, FOSL1, PLCD4, CYP3A7-CYP3A51P, ADGRG7, FADS6, ODAD1, GPT, FOXA3, GRM5, GRPR, KRT15, SMIM5, HCFC1R1, FAM217A, COL9A3, SPP1, C22orf31, PDCD1, NPAP1, GRIK4, ARHGAP36, CCDC150, C6orf141, CRHR1, CRABP1, ESPNL, CD300LG, RPRML, SRMS, DRD1, PRKX, PLA2G12B, DPEP1, PGGHG, IGSF11, HTR6, MMP26, SLC22A10, PLXNA4, APOA2, RTL3, ZP2, GPR12, ADHFE1, POTEH, RBFOX1, SLC22A3, MYOZ2, PTGES, HBM, EDA, RBP4, ASIC2, HMGB3, GP2, TMEM98, IL4, SLC34A3, ADA2, ARMC12, PIP, GLS, RCVRN, RASGEF1A, SGK2, CAPZA3, MEIG1, FST, GPR152, TIPE3, EMILIN3, NLRP11, GPR35, HBB, EVPL, DEFA1, PVR, COLEC10, RYR3, ZC3H11D, GPR62, TRPM5, OR2K2, SLC5A12, FPR1, MAK, GAGE10, LHX2, STX1B, BEND6, SYT1, PCDH8, POU2F3, PLIN3, GABRA4, ALOX15, TRIM6, ALKAL2, SLC7A14, HHATL, MLN, POU2AF2, GPR119, NPPC, AHSG, DOK5, GLRA3, FAXDC2, HECW1, ARHGDIG, NLRP3, OTOP2, MMEL1, H2AC13, NDST4, SIX2, TIGIT, MLC1, PMP2, NTNG1, SHD, LDB3, SLC25A45, KREMEN2, PHYHIPL, FFAR3, SPIC, PRG4, TPRG1, ULBP2, PDIA2, CYP2E1, SLIT1, CLCN5, CCL13, TRPV6, PSAT1, RNF112, PTHLH, IL22RA1, SLC26A4, CEACAM16, AS3MT, CUX2, NKX6-2, C19orf33, TMEM252, SFTPB, RIPK3, CCL15, LCE5A, CACNA1G, KNG1, CNFN, ST6GALNAC5, ANO3, LRIT2, CA7, RND3, DDIT4L, POU2F2, LPO, HBG1, CR2, MPIG6B, FGG, GJA3, NPW, BTLA

Column: 41467_2018_6498_MOESM7_ESM.xlsx-Sheet1-Unnamed_4
Caption: (Supplementary Table 2) to identify gene-set signatures representing highly expressed cell-type-specific genes (Supplementary data **4**)  Supplementary Data 4
Genes (11): PRSS1, AMY1A, MAFA, PLCE1, INS-IGF2, COL3A1, CD93, GC, AQP1, CARTPT, LEPR

Column: 41467_2018_6498_MOESM7_ESM.xlsx-Sheet1-Unnamed_5
Caption: (Supplementary Table 2) to identify gene-set signatures representing highly expressed cell-type-specific genes (Supplementary data **4**)  Supplementary Data 4
Genes (12): NPTX2, MUC13, SLITRK6, ALB, CRYBA2, COL6A3, IRX2, ADCYAP1, AGR2, RBP4, ALDH1A3, ESAM

Column: 41467_2018_6498_MOESM7_ESM.xlsx-Sheet1-Unnamed_6
Caption: (Supplementary Table 2) to identify gene-set signatures representing highly expressed cell-type-specific genes (Supplementary data **4**)  Supplementary Data 4
Genes (12): KRT19, RGS16, FN1, LOXL4, AADAC, DLK1, BCHE, SOX18, GC, TMEM45B, ETV1, HADH

Column: 41467_2018_6498_MOESM7_ESM.xlsx-Sheet1-Unnamed_7
Caption: (Supplementary Table 2) to identify gene-set signatures representing highly expressed cell-type-specific genes (Supplementary data **4**)  Supplementary Data 4
Genes (13): PECAM1, APOH, HADH, THSD7A, HHEX, KLHL41, SFRP2, LOXL4, CRP, ADCYAP1, AMY2A, CPA2, WSCD2

Column: 41467_2018_6498_MOESM7_ESM.xlsx-Sheet1-Unnamed_8
Caption: (Supplementary Table 2) to identify gene-set signatures representing highly expressed cell-type-specific genes (Supplementary data **4**)  Supplementary Data 4
Genes (13): DEPP1, CRYBA2, ESM1, DEFB1, SPTSSB, SERPINI2, PPY, COL5A1, CTRB2, FRZB, AQP3, PFKFB2, CAPN13

Column: 41467_2018_6498_MOESM7_ESM.xlsx-Sheet1-Unnamed_9
Caption: (Supplementary Table 2) to identify gene-set signatures representing highly expressed cell-type-specific genes (Supplementary data **4**)  Supplementary Data 4
Genes (13): IGF2, CEACAM6, PCSK1, PDX1, TTR, SPARC, PASK, ALDH1A1, TPPP3, DPP4, SYCN, CEL, ENTPD2

Column: 41467_2018_6498_MOESM7_ESM.xlsx-Sheet1-Unnamed_10
Caption: (Supplementary Table 2) to identify gene-set signatures representing highly expressed cell-type-specific genes (Supplementary data **4**)  Supplementary Data 4
Genes (13): PTGFR, MBOAT4, INS-IGF2, PDK4, SLCO2A1, SERPINE1, PLA2G1B, ALB, MMP7, RGS2, TGFBR3, TM4SF4, PCDH7

Column: 41467_2018_6498_MOESM7_ESM.xlsx-Sheet1-Unnamed_11
Caption: (Supplementary Table 2) to identify gene-set signatures representing highly expressed cell-type-specific genes (Supplementary data **4**)  Supplementary Data 4
Genes (13): G6PC2, TSPAN8, CELA3A, ACP3, RGS4, CELA2B, CHN2, SYT13, MUC13, TM4SF4, GABRG2, COL15A1, PLVAP

Column: 41467_2018_6498_MOESM7_ESM.xlsx-Sheet1-Unnamed_12
Caption: (Supplementary Table 2) to identify gene-set signatures representing highly expressed cell-type-specific genes (Supplementary data **4**)  Supplementary Data 4
Genes (13): SERPINB2, AMY2B, DPYSL3, FGB, SLC17A6, FAP, COL5A2, CDKN1C, MBOAT4, CPA1, TMEM236, ADGRL4, PCDH7

Column: 41467_2018_6498_MOESM7_ESM.xlsx-Sheet1-Unnamed_13
Caption: (Supplementary Table 2) to identify gene-set signatures representing highly expressed cell-type-specific genes (Supplementary data **4**)  Supplementary Data 4
Genes (13): SERPINA1, SLC4A4, LRATD1, AQP3, RGCC, RGS4, REG1A, HADH, RGS1, KLK1, ENTPD3, COL6A1, SLC6A4

Column: 41467_2018_6498_MOESM7_ESM.xlsx-Sheet1-Unnamed_14
Caption: (Supplementary Table 2) to identify gene-set signatures representing highly expressed cell-type-specific genes (Supplementary data **4**)  Supplementary Data 4
Genes (12): MAFA, AMIGO2, PCSK1, SERPINA5, CPA2, PDGFRB, MEIS2, TMEM236, PNLIPRP2, PODXL, FAP, CRH

Column: 41467_2018_6498_MOESM7_ESM.xlsx-Sheet1-Unnamed_15
Caption: (Supplementary Table 2) to identify gene-set signatures representing highly expressed cell-type-specific genes (Supplementary data **4**)  Supplementary Data 4
Genes (12): PNLIPRP2, LUM, FABP5, CTRB1, CEACAM7, IAPP, COL13A1, NPNT, KCTD12, GABRA1, SCD5, NPTX2

Column: 41467_2018_6498_MOESM7_ESM.xlsx-Sheet1-Unnamed_16
Caption: (Supplementary Table 2) to identify gene-set signatures representing highly expressed cell-type-specific genes (Supplementary data **4**)  Supplementary Data 4
Genes (13): ENTPD3, CPB1, GHSR, SLC38A4, CASR, ERP27, H4C6, PLPP3, SPOCK3, CD36, ID2, COL4A1, SERPING1

Column: 41467_2018_6498_MOESM7_ESM.xlsx-Sheet1-Unnamed_17
Caption: (Supplementary Table 2) to identify gene-set signatures representing highly expressed cell-type-specific genes (Supplementary data **4**)  Supplementary Data 4
Genes (13): TENM3, THBD, COL6A2, ONECUT2, F10, CARD11, PTPRT, REG3A, PDX1, THBS1, FAP, PNLIPRP1, SMAD9

Column: 41467_2018_6498_MOESM7_ESM.xlsx-Sheet1-Unnamed_18
Caption: (Supplementary Table 2) to identify gene-set signatures representing highly expressed cell-type-specific genes (Supplementary data **4**)  Supplementary Data 4
Genes (12): FHOD3, IRX2, ASB9, AKR7A3, KCNG1, LRRTM3, BGN, LGALS4, FEV, SELE, POPDC3, SPINK1

Column: 41467_2018_6498_MOESM7_ESM.xlsx-Sheet1-Unnamed_19
Caption: (Supplementary Table 2) to identify gene-set signatures representing highly expressed cell-type-specific genes (Supplementary data **4**)  Supplementary Data 4
Genes (13): GSN, CALCRL, GSTA2, VTCN1, CBLN4, G6PC2, PCSK2, APOBEC2, DPP4, MAPT, BCAT1, VCAN, TMEM236

Column: 41467_2018_6498_MOESM7_ESM.xlsx-Sheet1-Unnamed_20
Caption: (Supplementary Table 2) to identify gene-set signatures representing highly expressed cell-type-specific genes (Supplementary data **4**)  Supplementary Data 4
Genes (13): TCAF2, EXOC3L2, SEMA3E, WSCD2, EGR3, ALDOB, PAPPA2, TGFBR3, ERBB4, CXCL6, CYGB, CHGB, GSTA2

Column: 41467_2018_6498_MOESM7_ESM.xlsx-Sheet1-Unnamed_21
Caption: (Supplementary Table 2) to identify gene-set signatures representing highly expressed cell-type-specific genes (Supplementary data **4**)  Supplementary Data 4
Genes (13): THBS2, PAPPA2, PDGFB, CDKN1C, CTRC, ABCC9, HAP1, SMIM24, CD74, ARRDC4, SIX3, IGF2, CELA2A

Column: 41467_2018_6498_MOESM7_ESM.xlsx-Sheet1-Unnamed_22
Caption: (Supplementary Table 2) to identify gene-set signatures representing highly expressed cell-type-specific genes (Supplementary data **4**)  Supplementary Data 4
Genes (13): SORL1, CLDN1, PDIA2, COL5A3, ACVRL1, CLPS, IGFBPL1, TMEM47, PPY, GCGR, SLC17A6, BMP5, ALDH1A1

Column: 41467_2018_6498_MOESM7_ESM.xlsx-Sheet1-Unnamed_23
Caption: (Supplementary Table 2) to identify gene-set signatures representing highly expressed cell-type-specific genes (Supplementary data **4**)  Supplementary Data 4
Genes (13): OMP, GSTA1, ARX, CHRM3, PXDN, ROBO2, HTRA1, CTRC, THBD, ADGRL2, PRSS3, ANXA4, GCG

Column: 41467_2018_6498_MOESM7_ESM.xlsx-Sheet1-Unnamed_24
Caption: (Supplementary Table 2) to identify gene-set signatures representing highly expressed cell-type-specific genes (Supplementary data **4**)  Supplementary Data 4
Genes (13): FSTL5, SHISAL2B, AMY2A, COL4A2, GPM6A, APCS, PCDH8, SEMA3E, PCDH7, CALB1, CTRB2, FXYD5, ANGPT2

Column: 41467_2018_6498_MOESM7_ESM.xlsx-Sheet1-Unnamed_25
Caption: (Supplementary Table 2) to identify gene-set signatures representing highly expressed cell-type-specific genes (Supplementary data **4**)  Supplementary Data 4
Genes (12): TMEM176B, SMAD6, LMO3, GP2, SYT16, IGFBP5, APCDD1, PDK4, TM4SF1, SRXN1, CLPS, CDHR3

Column: 41467_2018_6498_MOESM7_ESM.xlsx-Sheet1-Unnamed_26
Caption: (Supplementary Table 2) to identify gene-set signatures representing highly expressed cell-type-specific genes (Supplementary data **4**)  Supplementary Data 4
Genes (13): ADGRF5, GP2, OTULINL, SEC11C, SLC2A2, INPP5F, TMEM176A, SH3RF1, GSTA1, LTBP2, VGF, TFPI2, TUBB2B

Column: 41467_2018_6498_MOESM7_ESM.xlsx-Sheet1-Unnamed_27
Caption: (Supplementary Table 2) to identify gene-set signatures representing highly expressed cell-type-specific genes (Supplementary data **4**)  Supplementary Data 4
Genes (13): OLFM4, ERO1B, UNC5D, HSD17B2, F2RL3, ARX, PYROXD2, GSN, PEG10, LOXL2, CALCB, GATM, KLHL41

Column: 41467_2018_6498_MOESM7_ESM.xlsx-Sheet1-Unnamed_28
Caption: (Supplementary Table 2) to identify gene-set signatures representing highly expressed cell-type-specific genes (Supplementary data **4**)  Supplementary Data 4
Genes (13): NRP2, CELA2A, SNAI2, TGFBR3, ASB9, ARX, PAPPA2, GLT8D2, PNLIPRP1, PCK1, KRT23, CHL1, PTGER3

Column: 41467_2018_6498_MOESM7_ESM.xlsx-Sheet1-Unnamed_29
Caption: (Supplementary Table 2) to identify gene-set signatures representing highly expressed cell-type-specific genes (Supplementary data **4**)  Supplementary Data 4
Genes (12): PTP4A3, PRSS3, IRX2, WNT5A, TMEM45B, FFAR4, ERG, ANXA3, INS, GLS, SCD5, CEL

Column: 41467_2018_6498_MOESM7_ESM.xlsx-Sheet1-Unnamed_30
Caption: (Supplementary Table 2) to identify gene-set signatures representing highly expressed cell-type-specific genes (Supplementary data **4**)  Supplementary Data 4
Genes (13): CCL2, PKIB, TPPP3, MDFIC, PRDM1, SPON2, ABCC8, BMP5, DEFB1, ADCY2, ADGRG2, H2AC11, BCAT1

Column: 41467_2018_6498_MOESM7_ESM.xlsx-Sheet1-Unnamed_31
Caption: (Supplementary Table 2) to identify gene-set signatures representing highly expressed cell-type-specific genes (Supplementary data **4**)  Supplementary Data 4
Genes (13): DIRAS3, ZNF385D, CELA3B, WSCD2, TFCP2L1, MMRN2, SEMA3E, PDE3B, SMOC1, CTRB1, KRT7, MAOB, DCN

Column: 41467_2018_6498_MOESM7_ESM.xlsx-Sheet1-Unnamed_32
Caption: (Supplementary Table 2) to identify gene-set signatures representing highly expressed cell-type-specific genes (Supplementary data **4**)  Supplementary Data 4
Genes (12): IL11, CABP7, DPP4, LGALS2, FFAR4, KCTD8, CASR, MEIS1, MYO10, YBX3, FSTL5, MCAM

Column: 41467_2018_6498_MOESM7_ESM.xlsx-Sheet1-Unnamed_33
Caption: (Supplementary Table 2) to identify gene-set signatures representing highly expressed cell-type-specific genes (Supplementary data **4**)  Supplementary Data 4
Genes (12): SLC15A1, TMEM176B, INHBA, SIX3, PMEPA1, KLK1, CUZD1, GASK1B, SERPINE2, PRUNE2, ID4, POU3F1

Column: 41467_2018_6498_MOESM7_ESM.xlsx-Sheet1-Unnamed_34
Caption: (Supplementary Table 2) to identify gene-set signatures representing highly expressed cell-type-specific genes (Supplementary data **4**)  Supplementary Data 4
Genes (13): IL17RB, CTSH, LGALS1, GEM, KCNT2, DUOX2, SMOC1, TUBB2B, SERTM1, TMEM176A, SPAG6, TCF4, PLA2G1B

Column: 41467_2018_6498_MOESM7_ESM.xlsx-Sheet1-Unnamed_35
Caption: (Supplementary Table 2) to identify gene-set signatures representing highly expressed cell-type-specific genes (Supplementary data **4**)  Supplementary Data 4
Genes (12): CSGALNACT1, ANPEP, P2RY1, EMP1, SERPINH1, KCTD12, SCD, ARL14, AKAP12, TINAGL1, DHRS2, CRTAC1

Column: 41467_2018_6498_MOESM7_ESM.xlsx-Sheet1-Unnamed_36
Caption: (Supplementary Table 2) to identify gene-set signatures representing highly expressed cell-type-specific genes (Supplementary data **4**)  Supplementary Data 4
Genes (13): BDKRB2, CABP7, DAPL1, GPM6A, SMOC1, GPC6, SYNPO2, ADH1C, TYROBP, CRLF1, DPEP1, STK32B, UCHL1

Column: 41467_2018_6498_MOESM7_ESM.xlsx-Sheet1-Unnamed_37
Caption: (Supplementary Table 2) to identify gene-set signatures representing highly expressed cell-type-specific genes (Supplementary data **4**)  Supplementary Data 4
Genes (13): HLA-DQB1, RRAGD, ARX, TIMP1, CFB, NDRG4, PPP2R2B, SYNDIG1, SPOCK3, CLDN10, RARRES2, CXCR4, ASCL2

Column: 41467_2018_6498_MOESM7_ESM.xlsx-Sheet1-Unnamed_38
Caption: (Supplementary Table 2) to identify gene-set signatures representing highly expressed cell-type-specific genes (Supplementary data **4**)  Supplementary Data 4
Genes (13): RBP4, TC2N, GPR119, OLFM1, CAV2, PCP4, LYZ, EXPH5, PAX6, POPDC3, NID1, SERTM1, THBD

Column: 41467_2018_6498_MOESM7_ESM.xlsx-Sheet1-Unnamed_39
Caption: (Supplementary Table 2) to identify gene-set signatures representing highly expressed cell-type-specific genes (Supplementary data **4**)  Supplementary Data 4
Genes (13): SLC2A2, SLC6A6, MS4A8, NOTCH3, AZGP1, IGFBP2, FLRT2, FGL1, PPM1E, SPOCK3, APLNR, NSG2, STMN2

Column: 41467_2018_6498_MOESM7_ESM.xlsx-Sheet1-Unnamed_40
Caption: (Supplementary Table 2) to identify gene-set signatures representing highly expressed cell-type-specific genes (Supplementary data **4**)  Supplementary Data 4
Genes (13): LAD1, KCNH7, TMEM176A, COL12A1, LRFN5, REG3G, SPOCK1, PRUNE2, ITGA5, POPDC3, SLC7A2, RASD1, NR5A2

Column: 41467_2018_6498_MOESM7_ESM.xlsx-Sheet1-Unnamed_41
Caption: (Supplementary Table 2) to identify gene-set signatures representing highly expressed cell-type-specific genes (Supplementary data **4**)  Supplementary Data 4
Genes (13): TIMP3, CLDN1, CALB1, CLEC14A, NKX6-1, VSTM2L, CIROZ, LOC728392, PLPPR1, MUC1, F10, ARG2, KRT18

Column: 41467_2018_6498_MOESM7_ESM.xlsx-Sheet1-Unnamed_42
Caption: (Supplementary Table 2) to identify gene-set signatures representing highly expressed cell-type-specific genes (Supplementary data **4**)  Supplementary Data 4
Genes (13): NOTCH4, CHGA, GAL, IL32, CELA3B, RGS16, F10, GPX3, FGD4, ATP2A3, TNFAIP2, RPL3, IGFBP4

Column: 41467_2018_6498_MOESM7_ESM.xlsx-Sheet1-Unnamed_43
Caption: (Supplementary Table 2) to identify gene-set signatures representing highly expressed cell-type-specific genes (Supplementary data **4**)  Supplementary Data 4
Genes (13): FBN1, SLC38A5, CXCL17, SRD5A1, RGS4, ADCY1, SNAI1, SLC6A17, ZNF503, CD36, AKAP12, LAMC2, H2AC25

Column: 41467_2018_6498_MOESM7_ESM.xlsx-Sheet1-Unnamed_44
Caption: (Supplementary Table 2) to identify gene-set signatures representing highly expressed cell-type-specific genes (Supplementary data **4**)  Supplementary Data 4
Genes (11): PLCH2, PLCE1, P2RY1, SIX2, SERPINA3, TCEAL6, EGR2, SCNN1A, ENPP2, CALD1, IGFBP4

Column: 41467_2018_6498_MOESM7_ESM.xlsx-Sheet1-Unnamed_45
Caption: (Supplementary Table 2) to identify gene-set signatures representing highly expressed cell-type-specific genes (Supplementary data **4**)  Supplementary Data 4
Genes (12): DGKB, ANXA2, USH2A, AKR1C3, FOXP2, MRC2, SGK1, RAMP1, SAMD5, SSX2IP, CD99L2, KLHDC8A
